Paper: PMC8250252 (part 9 of 9)
Gene lists read by software from the paper's tables and supplementary files (Rummagene). Names were converted to human gene symbols, whatever the organism studied; row order is not kept.

Column: PMIC-21-2000279-s005.xlsx-Corrs-Fig2C-PhosphoProteome_2330
Genes (2232): AAK1, AARS1, AASDHPPT, AATF, ABCA12, ABCB1, ABCC2, ABCC3, ABCC5, ABCF1, ABI1, ABI2, ABL1, ABLIM1, ABR, ABTB2, ACACA, ACAP2, ACAT1, ACD, ACHE, ACIN1, ACLY, ACSS2, ACTB, ACTN1, ACTR8, ACVR1B, ADAM10, ADAR, ADD1, ADD2, ADD3, ADGRF5, ADGRG6, ADH4, ADI1, ADIPOR1, ADIPOR2, ADNP, ADRB1, ADSL, AEBP2, AFDN, AFF4, AFP, AGFG1, AGMO, AGT, AHCTF1, AHNAK, AHNAK2, AKAP1, AKAP11, AKAP12, AKAP13, AKAP8, AKAP8L, AKIRIN2, AKR1C3, AKT1, AKT1S1, AKT2, AKT3, AKTIP, ALAS1, ALDH3B1, ALDOA, ALG3, ALKBH7, ALPK3, ALS2, AMN, AMOT, AMOTL1, AMZ2, ANAPC1, ANAPC2, ANAPC5, ANK3, ANKLE2, ANKMY2, ANKRD11, ANKRD13D, ANKRD17, ANKRD46, ANKRD52, ANLN, AP3D1, AP3S2, APBB2, APC, API5, APLP2, APOA1, APOA2, APOB, APOBEC3B, APOC3, APOE, APOH, APOL2, APP, ARAF, ARFGEF2, ARHGAP1, ARHGAP12, ARHGAP21, ARHGAP24, ARHGAP29, ARHGAP5, ARHGDIG, ARHGEF1, ARHGEF11, ARHGEF12, ARHGEF17, ARHGEF2, ARHGEF26, ARHGEF28, ARHGEF39, ARID2, ARID3A, ARID4A, ARK2N, ARL6IP6, ARLN, ARPC5L, ARPP19, ARRB1, ARVCF, AS3MT, ASAP1, ASF1A, ASGR2, ASNS, ASTE1, ATAD2, ATAD2B, ATAT1, ATF2, ATF7IP, ATG16L1, ATG2B, ATG9A, ATN1, ATP10D, ATP13A1, ATP2B1, ATP5PF, ATP6AP2, ATP7A, ATRAID, ATRN, ATRX, ATXN1, ATXN10, ATXN2, ATXN2L, ATXN7L3B, AXIN1, BACC1, BAG3, BAHD1, BAIAP2, BAIAP2L1, BASP1, BAZ1B, BAZ2A, BCKDHA, BCL10, BCL11A, BCL2L12, BCL2L13, BCL3, BCL7A, BCL7B, BCL7C, BCL9, BCL9L, BCLAF1, BCLAF3, BCOR, BCR, BET1, BGN, BICC1, BICD2, BIN1, BLOC1S3, BLTP1, BMPR2, BMS1, BNIP3L, BOD1, BOD1L1, BOLA1, BPTF, BRAT1, BRCA1, BRD1, BRD2, BRD3, BRD4, BRIP1, BRPF1, BRWD3, BTD, BTF3, BTNL8, BUB1, BUB1B, BUD13, C11orf96, C12orf57, C12orf75, C14orf119, C19orf33, C1orf116, C1orf122, C1orf35, C1orf52, C2CD5, C2orf68, C4BPB, C8orf33, C9orf78, CAAP1, CACTIN, CALCOCO1, CALCOCO2, CALD1, CAMK2D, CAMK2G, CAMKK2, CAMSAP1, CAMSAP2, CAMTA2, CANX, CAP1, CAP2, CAPRIN1, CARHSP1, CARMIL1, CASC3, CASKIN2, CASP2, CAST, CASZ1, CAV1, CAV2, CAVIN2, CBFB, CBX3, CBX5, CBY1, CCAR1, CCAR2, CCDC12, CCDC137, CCDC6, CCDC61, CCDC86, CCDC88A, CCL20, CCN1, CCND2, CCND3, CCNK, CCNL1, CCNT2, CCNYL1, CCP110, CD276, CD2AP, CD74, CD99L2, CDC123, CDC23, CDC26, CDC27, CDC42BPA, CDC42BPB, CDC42EP1, CDC42EP4, CDC45, CDC7, CDCA2, CDCA3, CDCA5, CDCA7L, CDK1, CDK11A, CDK11B, CDK12, CDK13, CDK14, CDK16, CDK17, CDK18, CDK2, CDK3, CDK4, CDK5RAP1, CDK5RAP2, CDK6, CDK7, CDKN2AIP, CDS1, CDT1, CDYL, CEBPA, CEBPG, CEBPZ, CENPA, CENPF, CENPU, CENPV, CEP131, CEP170, CEP170B, CEP41, CEP43, CEP55, CEP76, CEP95, CETN2, CETN3, CFAP298, CFB, CFDP1, CFL1, CGN, CGNL1, CHAF1A, CHAF1B, CHAMP1, CHCHD2, CHCHD6, CHD1, CHD2, CHD4, CHD7, CHD8, CHD9, CHEK1, CHERP, CHFR, CHORDC1, CHPF, CHRAC1, CHST14, CHTF18, CHURC1, CIAPIN1, CIC, CIP2A, CIRBP, CIRSR, CKB, CKS1B, CKS2, CLASP1, CLASP2, CLASRP, CLDN18, CLDN4, CLDN7, CLDN9, CLINT1, CLIP1, CLIP2, CLK4, CLN6, CLPTM1, CLPX, CLSTN1, CLTC, CLU, CMC2, CMIP, CMTR1, CNKSR1, CNNM3, CNOT12, CNOT2, CNOT4, CNTNAP2, COA6, COBLL1, COG1, COIL, COL12A1, COL6A1, COMMD4, COMMD8, COPA, COPRS, COQ10B, COX14, COX15, COX16, COX17, COX5A, COX6B1, COX7A2L, COXFA4, CPA2, CPD, CPNE3, CPNE7, CPSF2, CPSF4, CRACD, CRADD, CREBBP, CRIPT, CRLF3, CRYAB, CSDE1, CSNK1E, CSRP1, CST3, CTDSPL2, CTNNAL1, CTNNB1, CTNND1, CTPS1, CTPS2, CTR9, CTSA, CTSH, CTTN, CTTNBP2NL, CTU2, CUL7, CUX1, CWC25, CXADR, CXXC5, CYB5B, CYBA, CYP3A5, CYP51A1, DAB2IP, DACH1, DAG1, DAPK1, DAPK3, DBI, DBN1, DBNL, DCAF13, DCAF5, DCAF6, DCAF7, DCDC2, DCLK1, DCLRE1A, DCP1B, DCTN1, DCTN2, DCTPP1, DDB2, DDHD1, DDR1, DDX1, DDX10, DDX17, DDX20, DDX21, DDX23, DDX28, DDX39B, DDX3X, DDX41, DDX46, DDX47, DDX5, DDX52, DDX56, DEF8, DEK, DENND4C, DESI1, DGCR2, DGKQ, DHX16, DHX37, DHX8, DHX9, DIDO1, DIS3L2, DKC1, DKK1, DLG1, DLG5, DLGAP4, DLGAP5, DMAP1, DMD, DMWD, DNA2, DNAJB1, DNAJB2, DNAJC15, DNAJC17, DNAJC19, DNAJC2, DNAJC22, DNAJC7, DNASE1, DNLZ, DNM1, DNM1L, DNMT1, DNMT3B, DNPEP, DNTTIP2, DOCK10, DOCK5, DOCK6, DOCK7, DOT1L, DPM1, DPYSL2, DROSHA, DSP, DST, DTD1, DTL, DUS1L, DUS3L, DUT, DVL1, DVL3, DYNC1I2, DYNC1LI1, DYRK1A, EAF1, EAPP, EBAG9, ECD, EDC3, EDC4, EDF1, EEF1B2, EEF1D, EEF2, EEF2K, EEPD1, EFHD2, EGFR, EHBP1, EHMT2, EIF2AK3, EIF2B4, EIF2S2, EIF3A, EIF3B, EIF3C, EIF3CL, EIF4B, EIF4EBP1, EIF4ENIF1, EIF4G1, EIF4G2, EIF4G3, EIF5, EIF5B, ELAC2, ELF1, ELF3, ELOA, ELP4, EMD, EMG1, EML4, ENAH, ENDOG, ENO1, ENOX2, ENPP5, ENSA, ENTPD4, EP300, EPB41, EPB41L1, EPB41L2, EPB41L3, EPB41L4A, EPB41L5, EPHA1, EPHA2, EPHB2, EPN2, EPRS1, EPS15, EPS15L1, EPS8, EPS8L2, EPSTI1, ERAL1, ERBB2, ERBB3, ERBIN, ERC1, ERCC5, ERCC6, ERCC6L, ERF, ERVMER34-1, ESCO2, ESF1, ESYT2, ETNK1, ETV3, ETV6, EXOC1, EZH2, EZR, F10, F11R, FADS1, FAM111B, FAM171A1, FAM219A, FAM234B, FAM32A, FAM53C, FAR1, FARP1, FASN, FASTKD2, FASTKD4, FAT1, FAU, FBL, FBLN1, FBRSL1, FBXL20, FBXO3, FBXW11, FCF1, FCGBP, FDFT1, FEM1B, FGD1, FGD3, FGFR3, FGFR4, FIP1L1, FKBP10, FKBP15, FKBP3, FKBP5, FLCN, FLNA, FLNB, FLNC, FLVCR1, FN1, FNBP1L, FNBP4, FOSL2, FOXA1, FOXK1, FOXK2, FOXO1, FOXO3, FOXP1, FOXP4, FOXRED2, FRA10AC1, FRAS1, FRMD6, FRMD8, FRMPD1, FRY, FRYL, FTSJ1, FUBP1, FUNDC2, FXR1, FYTTD1, FZR1, G3BP1, GAB1, GABARAPL2, GABPB1, GAPDH, GATA6, GATAD2B, GBF1, GBP1, GCC1, GCNT1, GCNT3, GDF15, GEMIN5, GEMIN6, GGA2, GGA3, GGCX, GGNBP2, GID8, GIGYF1, GIGYF2, GINS2, GINS4, GIT1, GJA1, GJB1, GLA, GLCCI1, GLYR1, GMNN, GNL1, GNL3L, GNPTG, GOLGA2, GOLGA4, GORASP2, GPATCH4, GPATCH8, GPC1, GPC3, GPHN, GPI, GPKOW, GPN1, GPR39, GPRC5A, GPRC5C, GPRIN1, GRAMD1B, GRIPAP1, GRN, GRSF1, GSE1, GSPT1, GTF2F1, GTF2I, GTF2IRD1, GTF3C1, GTF3C2, GTPBP1, GYS1, H1-4, H1-5, H2AC11, H2AC14, H2AX, HAT1, HAUS1, HAUS4, HAUS6, HAVCR1, HCCS, HDAC1, HDAC2, HDAC7, HDGF, HDGFL2, HEATR3, HEATR6, HECTD1, HECW2, HELLS, HELZ2, HERC1, HERC2, HERC5, HEXIM1, HEXIM2, HEY1, HGSNAT, HID1, HIGD1A, HIRA, HIRIP3, HJURP, HKDC1, HLTF, HMGA1, HMGA2, HMGCS1, HMGN3, HMGXB4, HMMR, HMOX1, HNF1B, HNF4A, HNRNPA0, HNRNPA1, HNRNPA2B1, HNRNPA3, HNRNPC, HNRNPD, HNRNPDL, HNRNPH1, HNRNPK, HNRNPLL, HNRNPM, HNRNPUL2, HOMER3, HOXA13, HP1BP3, HPGD, HPN, HPS5, HS6ST2, HSBP1, HSF1, HSP90B1, HSPA4, HSPA8, HSPB1, HSPBP1, HSPH1, HTATSF1, HTRA1, HTT, HUWE1, ICAM1, ICE1, IFI6, IFIH1, IFIT1, IFIT2, IFIT3, IFT25, IGF2, IGF2BP3, IGF2R, IL10RB, IL1RAP, IL6ST, ILF2, ILF3, IMMT, IMPDH2, INCENP, INF2, INO80, INO80C, INTS13, INTS3, INTS6, INTS7, INTS9, IPMK, IPO8, IREB2, IRF2BP1, IRF2BP2, IRF2BPL, IRF9, IRS1, IRS2, IRS4, ISCU, ISG15, ISG20, ITGB6, ITM2B, ITM2C, ITPRID2, ITSN2, IVNS1ABP, IWS1, JAK1, JMJD1C, JPH1, JPT1, JUN, JUNB, JUP, KANK2, KANSL1, KANSL1L, KAT6A, KAT7, KAT8, KATNA1, KATNB1, KCTD12, KCTD15, KDF1, KDM1A, KDM2A, KDM2B, KDM3A, KDM3B, KDM4A, KDM5A, KDM5C, KDM6A, KHSRP, KIAA0232, KIAA0753, KIAA0930, KIAA1143, KIAA1217, KIAA1549L, KIAA1671, KIDINS220, KIF11, KIF13A, KIF1A, KIF1C, KIF20B, KIF23, KIF4A, KIFC1, KLC1, KLC2, KLC3, KLC4, KLF12, KLF16, KLF3, KLF5, KLHDC4, KLHL13, KLRG2, KMT2A, KMT2B, KMT2D, KNG1, KPNA2, KPNA3, KRI1, KRR1, KRT18, KRT8, KTN1, L3MBTL3, LAMA3, LAMC1, LAMTOR5, LAPTM4A, LARP1, LARP4, LARP4B, LARP7, LAS1L, LATS1, LAYN, LCOR, LDB1, LEMD2, LEMD3, LEO1, LGALS1, LGALS9, LIG1, LIG3, LIMA1, LIMCH1, LIMD1, LIMD2, LIPC, LLGL2, LLPH, LMNA, LMNB1, LMNB2, LMO7, LONP2, LRATD2, LRCH4, LRP1, LRP11, LRP2, LRPPRC, LRRC42, LRRC47, LRRFIP1, LRWD1, LSM14A, LSM14B, LSR, LTBR, LTV1, LUC7L2, LUC7L3, LYRM7, LYSMD2, M6PR, MACF1, MACROH2A1, MAD1L1, MAD2L1, MAEL, MAFF, MAGED1, MAGED2, MAGI3, MAP1B, MAP1S, MAP2, MAP2K2, MAP2K4, MAP3K2, MAP3K20, MAP3K4, MAP3K7, MAP4, MAP7, MAP7D1, MAP7D3, MAPK1, MAPK8, MAPKAP1, MAPT, MARCKS, MARCKSL1, MARF1, MARK1, MARK2, MARK3, MARVELD2, MAST2, MAST3, MAST4, MASTL, MATR3, MAX, MBD1, MBD3, MBP, MCFD2, MCM2, MCM3, MCM3AP, MCM4, MCM5, MCM6, MCM7, MCMBP, MCOLN1, MCRIP1, MCRIP2, MCRS1, MDC1, MDK, MDN1, MEA1, MECOM, MED1, MED15, MED26, MED29, MED9, MELK, MEP1A, MEPCE, MET, METTL13, METTL16, METTL2B, MEX3C, MFAP1, MGA, MGME1, MGRN1, MIA2, MICAL3, MICALL1, MID1, MIER1, MIGA2, MIS18BP1, MISP, MITD1, MKI67, MLF1, MLF2, MLH1, MLPH, MLXIP, MMACHC, MON1B, MORC2, MORF4L1, MORF4L2, MOV10, MPDZ, MPG, MPHOSPH10, MPHOSPH6, MPHOSPH8, MPP1, MPP2, MPP7, MPRIP, MPZL1, MRE11, MRFAP1, MRPL34, MRPS31, MRTFA, MRTFB, MSANTD2, MSH2, MSH6, MSR1, MTA1, MTA3, MTDH, MTFR1L, MTG1, MTHFD2, MTMR10, MTO1, MTOR, MTR, MTSS2, MTUS1, MTX3, MVP, MYBBP1A, MYC, MYCBP2, MYH10, MYH14, MYL12A, MYL6, MYO18A, MYO19, MYO1E, MZT1, MZT2A, MZT2B, N4BP1, NAA38, NAA40, NACA, NACAD, NADK, NAF1, NAPEPLD, NAPRT, NARF, NASP, NAT8, NAV3, NBAS, NBEA, NBEAL2, NBN, NBR1, NCAM1, NCAPD2, NCAPG, NCAPG2, NCAPH, NCAPH2, NCBP1, NCBP3, NCK1, NCKAP5L, NCKIPSD, NCOA2, NCOA5, NCOR1, NCOR2, NDFIP1, NDFIP2, NDRG1, NDRG3, NDUFA11, NDUFA3, NDUFA6, NDUFB10, NDUFB6, NDUFC1, NECTIN1, NEFM, NEK9, NELFA, NELFE, NEU1, NF1, NF2, NFATC2IP, NFIB, NFIC, NHERF1, NHSL1, NHSL3, NIBAN2, NIPBL, NKAP, NKTR, NMD3, NMNAT1, NMRAL1, NOA1, NOC2L, NOL7, NOL8, NOLC1, NOP14, NOP2, NOP56, NOP58, NOPCHAP1, NOS2, NOSIP, NOVA2, NPAT, NPC2, NPM1, NPY5R, NQO1, NR2F2, NR2F6, NRBP1, NRCAM, NRDC, NSMCE1, NSMCE3, NSMCE4A, NSRP1, NSUN2, NT5DC2, NUCKS1, NUCLEOLIN, NUDT5, NUF2, NUFIP1, NUFIP2, NUMA1, NUMB, NUMBL, NUP153, NUP188, NUP214, NUP35, NUP50, NUP88, NUP98, NUSAP1, OAS1, OAS2, OAS3, OBI1, OCLN, OGA, OGFOD1, OGFR, ORAI1, ORC4, ORC6, ORMDL2, OS9, OSBP, OSBP2, OSBPL11, OSBPL3, OSBPL8, OTUB1, OTUD4, OVOL2, OXA1L, PA2G4, PAAF1, PABIR1, PABIR2, PACS1, PACS2, PACSIN3, PAF1, PAFAH1B2, PAGR1, PAIP2, PAK1, PAK2, PAK6, PALLD, PALM, PALS1, PANK2, PANK3, PAPOLA, PARD3, PARP12, PARP14, PARP9, PARVA, PARVB, PATJ, PBK, PBRM1, PBXIP1, PCBP1, PCDH1, PCDH9, PCF11, PCM1, PCMTD1, PCNA, PCNX3, PCSK9, PCYT1A, PCYT1B, PDAP1, PDCD2, PDCD4, PDCL, PDCL3, PDE3B, PDE4B, PDE4D, PDHA1, PDHA2, PDLIM2, PDLIM7, PDP2, PDS5A, PDS5B, PDX1, PDXDC1, PDZD8, PEA15, PEAK1, PEG10, PELP1, PET100, PET117, PEX13, PEX14, PFKFB2, PFKP, PGAP6, PGM1, PGRMC1, PGRMC2, PHACTR2, PHACTR4, PHAF1, PHC2, PHF12, PHF2, PHF21B, PHF3, PHIP, PHKA1, PHKB, PHLDA1, PHLDA2, PHLDB1, PHLDB2, PHRF1, PI4K2A, PIAS1, PIAS4, PIEZO1, PIK3AP1, PIKFYVE, PIN4, PITPNC1, PJA1, PJA2, PKD2, PKIB, PKMYT1, PKN2, PKP2, PKP3, PKP4, PLA2G2A, PLA2G4A, PLCB3, PLCG1, PLD3, PLEC, PLEKHA1, PLEKHA2, PLEKHA3, PLEKHA7, PLEKHB2, PLEKHF2, PLEKHG2, PLEKHG3, PLEKHG4, PLEKHG6, PLEKHM1, PLOD1, PLOD2, PLSCR1, PLTP, PML, PMM1, PMS1, PNISR, PNKP, PNN, PNO1, POLA1, POLA2, POLD1, POLD2, POLD3, POLDIP2, POLE, POLE4, POLR1A, POLR1F, POLR1G, POLR2I, POLR2J, POLR2K, POLR2M, POLR3C, POLRMT, POM121, POM121C, POMP, POP7, POU2F1, PPFIA1, PPFIBP2, PPHLN1, PPIC, PPIG, PPIH, PPIL2, PPIP5K2, PPM1G, PPME1, PPP1R11, PPP1R12A, PPP1R12C, PPP1R13L, PPP1R14A, PPP1R15B, PPP1R18, PPP1R3D, PPP1R7, PPP1R9A, PPP1R9B, PPP2R1B, PPP2R5A, PPP2R5D, PPP4R3A, PPP6R1, PRAG1, PRCC, PRDM2, PREPL, PRICKLE2, PRIM1, PRIM2, PRKAA1, PRKAR1B, PRKAR2A, PRKAR2B, PRKCB, PRKCD, PRKCI, PRKCQ, PRKD1, PRKD2, PRKD3, PRKDC, PRNP, PRORP, PROS1, PROSER2, PRP4K, PRPF38A, PRPF38B, PRPF4, PRPF40A, PRPSAP1, PRR12, PRR15L, PRRC2A, PRRC2B, PRRC2C, PSAP, PSAPL1, PSAT1, PSD3, PSEN1, PSIP1, PSMA5, PSMB9, PSMD1, PSMD11, PSME3, PSME3IP1, PSMF1, PSPC1, PTBP3, PTCD1, PTGES3, PTK2, PTK2B, PTK7, PTMA, PTOV1, PTPN11, PTPN12, PTPN14, PTPN18, PTPN2, PTPN21, PTPN3, PTPRF, PTPRK, PTPRU, PTTG1, PUM1, PUM2, PURB, PUS1, PUS7L, PVR, PWP1, PWWP2A, PXN, QARS1, QSER1, RAB11FIP1, RAB11FIP5, RAB3GAP1, RAB3GAP2, RAB40C, RABEP1, RABGAP1, RABL2B, RABL6, RAD18, RAD21, RAD23A, RAD23B, RAD54L2, RAD9A, RAI1, RAI14, RALBP1, RALGAPA1, RALGAPA2, RALGPS2, RALY, RANBP1, RANBP2, RANBP3, RAPGEF2, RAPH1, RASA4, RASA4B, RASAL2, RASEF, RASGRP3, RAVER1, RB1, RB1CC1, RBBP4, RBBP6, RBBP8NL, RBFOX2, RBIS, RBM10, RBM12, RBM12B, RBM14, RBM15, RBM15B, RBM17, RBM27, RBM3, RBM34, RBM39, RBM4, RBM4B, RBM6, RBM7, RBMXL1, RBP4, RCC2, RECQL5, REEP1, REEP3, REEP4, RELCH, REPS1, RER1, RERE, RETREG3, RETSAT, RFC1, RFTN1, RFX7, RGS3, RHBDF2, RHOB, RHPN2, RIC8A, RICTOR, RIF1, RIGI, RILP, RIOK1, RIOK2, RLIM, RMDN3, RNASEH1, RNASEH2A, RNASEH2B, RNASEH2C, RND3, RNF113A, RNF128, RNF139, RNF169, RNF181, RNF20, RNF213, RNF214, RNF216, RNPS1, ROBO1, ROCK1, RPAP3, RPF1, RPL18A, RPL23, RPL27A, RPL30, RPL34, RPL36A, RPL37, RPLP1, RPRD2, RPS10, RPS11, RPS14, RPS17, RPS19BP1, RPS20, RPS27L, RPS3, RPS6, RPS6KA1, RPS6KA3, RPS6KA4, RPS6KB1, RPUSD3, RPUSD4, RRAGC, RRBP1, RREB1, RRM1, RRM2, RRP1B, RRP36, RRP7A, RRP8, RSF1, RSL1D1, RSRC2, RTF2, RTN4, RUNX1, RXRA, S100A11, SACK1H, SAFB, SAFB2, SALL1, SAMHD1, SAP130, SAP30L, SATB2, SCAF1, SCAF11, SCAMP2, SCAMP3, SCAP, SCAPER, SCD, SCEL, SCML2, SCNM1, SCOC, SCRIB, SDC1, SDC2, SDF4, SEC16A, SEC22B, SEC31A, SEC61B, SEC62, SECISBP2L, SEMA4B, SEMA6A, SENP3, SERBP1, SERF2, SERINC1, SERINC3, SERINC5, SERPINA1, SERPINA6, SERPINE1, SET, SETD1A, SETD2, SETX, SF3A3, SF3B1, SF3B2, SF3B5, SFMBT1, SFPQ, SFSWAP, SFT2D1, SGCE, SGPP1, SGTA, SGTB, SH2D4A, SH3BP1, SH3BP2, SH3BP4, SH3BP5L, SH3KBP1, SHANK2, SHARPIN, SHKBP1, SHROOM3, SHTN1, SIL1, SIN3A, SIPA1L1, SIRPA, SIRT1, SKA3, SKP2, SLAIN2, SLBP, SLC12A2, SLC16A1, SLC1A4, SLC20A2, SLC26A6, SLC29A1, SLC2A13, SLC30A6, SLC35B2, SLC38A10, SLC39A1, SLC39A5, SLC39A7, SLC3A1, SLC43A2, SLC46A1, SLC4A1AP, SLC4A2, SLC4A4, SLC4A7, SLC7A1, SLC7A2, SLC9A1, SLC9A6, SLCO2B1, SLIRP, SLK, SLPI, SLTM, SLU7, SLX4, SLX9, SMAD1, SMAD5, SMARCA2, SMARCA4, SMARCA5, SMARCAD1, SMARCC1, SMARCC2, SMC2, SMC3, SMC4, SMC5, SMCR8, SMG1, SMG8, SMG9, SMN1, SMTN, SNIP1, SNRNP200, SNRNP27, SNRNP70, SNTB2, SNUPN, SNX1, SNX17, SNX2, SNX24, SON, SORCS2, SORL1, SORT1, SOS1, SOX9, SP1, SP100, SP110, SPAG5, SPAG9, SPDL1, SPECC1, SPECC1L, SPEG, SPEN, SPINDOC, SPINK1, SPINT1, SPINT2, SPIRE1, SPP1, SPPL2B, SPTAN1, SPTBN1, SPTBN2, SPTLC3, SQLE, SQSTM1, SRA1, SRCAP, SRPK1, SRPK2, SRRM1, SRRM2, SRRT, SRSF1, SRSF10, SRSF11, SRSF12, SRSF2, SRSF3, SRSF5, SRSF6, SRSF7, SRSF9, SSH3, SSNA1, SSR3, SSRP1, ST13, ST14, ST6GAL1, STAG1, STAG2, STARD13, STARD7, STAT1, STAT3, STBD1, STEAP1, STEAP2, STEAP3, STEEP1, STK10, STK11IP, STK17B, STK24, STK26, STK3, STMN1, STRN3, STT3B, STX12, STX1A, STX4, SUB1, SUDS3, SUGP1, SUGT1, SUPT6H, SUPT7L, SUV39H2, SUZ12, SVIL, SYBU, SYDE2, SYF2, SYMPK, SYNE2, SYNJ1, SYNM, SYNPO, SYTL4, SZRD1, SZT2, TACC2, TACC3, TAF15, TAF6, TAF6L, TAF9B, TAGLN2, TANC2, TAOK3, TAP1, TAP2, TARS1, TASOR, TAX1BP1, TBC1D10A, TBC1D10B, TBC1D15, TBC1D2B, TBC1D4, TBC1D5, TBC1D9B, TBX2, TCEA1, TCEAL1, TCEAL3, TCEAL4, TCF20, TCF25, TCOF1, TELO2, TERF1, TERF2, TET2, TEX2, TEX264, TFAP4, TFDP1, TFEC, TFF2, TFPT, TFRC, TGS1, THEM4, THOC2, THOC5, THRAP3, THUMPD1, TICRR, TIGD3, TIMCC, TIMELESS, TIMM23, TIMM8A, TIMM8B, TIMMDC1, TIMP2, TIPIN, TJAP1, TJP1, TJP2, TJP3, TK1, TLE3, TLE4, TLK2, TLN1, TLR2, TMBIM6, TMCC1, TMCO6, TMEM127, TMEM130, TMEM131, TMEM154, TMEM176A, TMEM176B, TMEM185B, TMEM200A, TMEM214, TMEM230, TMEM237, TMEM248, TMEM45A, TMEM59, TMEM63B, TMF1, TMPO, TMPRSS4, TMX4, TNFSF10, TNIK, TNIP1, TNRC18, TNRC6B, TNS2, TNS3, TOE1, TOGARAM1, TOM1, TOMM22, TOMM34, TOMM70, TONSL, TOP1, TOP2A, TOP2B, TOP3A, TOPBP1, TOR1AIP1, TOR1AIP2, TP53BP1, TP53BP2, TP53I11, TPD52, TPD52L2, TPI1, TPM1, TPP1, TPR, TPX2, TRA2A, TRA2B, TRAFD1, TRAPPC10, TRAPPC2L, TRAPPC6A, TRIM11, TRIM15, TRIM16, TRIM22, TRIM24, TRIM25, TRIM27, TRIM28, TRIM47, TRIP12, TRMT1L, TRO, TRPC4AP, TRPC6, TRRAP, TRUB1, TRUB2, TSC2, TSC22D1, TSEN34, TSLIG2, TSPYL1, TSR1, TSR3, TTBK1, TTC14, TTC28, TTC4, TTC7A, TTF2, TTI1, TTR, TUBG1, TUBGCP2, TUBGCP4, TXLNA, TXLNG, TXNDC15, TYK2, TYMS, TYRO3, TYSND1, U2AF2, U2SURP, UBA1, UBAC1, UBAP2, UBAP2L, UBE2A, UBE2C, UBE2E1, UBE2E2, UBE2E3, UBE2O, UBE2S, UBE2T, UBE4B, UBL5, UBQLN1, UBR4, UBR7, UCK2, UFD1, UGT8, UHRF1, UIMC1, ULK1, UNC45A, UNG, UNK, UPF3B, UQCC5, URI1, URM1, USP1, USP15, USP16, USP20, USP24, USP27X, USP33, USP36, USP54, USP8, USP9X, USP9Y, UTP14A, UTP3, UVSSA, VAPB, VCL, VCP, VCPIP1, VDAC1, VDAC2, VIM, VIPAS39, VMA22, VPS13D, VPS35, VPS51, VRK2, VRK3, WAC, WAPL, WASF2, WASHC2A, WASHC2C, WASL, WBP11, WBP1L, WDHD1, WDR11, WDR43, WDR46, WDR55, WDR6, WDR62, WDR7, WDR75, WDR77, WIZ, WLS, WNK1, WWP2, XPC, XRCC1, XRCC4, XRCC6, XRN2, XTBD1, YAF2, YAP1, YBX1, YBX3, YEATS2, YME1L1, YRDC, YTHDC1, YTHDC2, YTHDF1, YTHDF2, YTHDF3, ZBTB10, ZBTB21, ZBTB37, ZBTB40, ZBTB48, ZC3H11A, ZC3H13, ZC3H14, ZC3H18, ZC3H4, ZC3H7B, ZC3HAV1, ZC3HC1, ZCCHC8, ZDHHC5, ZFAND2B, ZFAND6, ZFC3H1, ZGPAT, ZHX1, ZHX3, ZKSCAN1, ZKSCAN8, ZMYM2, ZMYM4, ZMYND8, ZNF106, ZNF148, ZNF185, ZNF281, ZNF316, ZNF318, ZNF326, ZNF362, ZNF428, ZNF446, ZNF493, ZNF500, ZNF513, ZNF521, ZNF552, ZNF609, ZNF629, ZNF638, ZNF655, ZNF687, ZNF703, ZNF706, ZNF740, ZNF768, ZNFX1, ZNHIT1, ZNHIT3, ZNHIT6, ZRANB2, ZSCAN29, ZWILCH, ZWINT, ZYX, ZZEF1, ZZZ3

Column: PMIC-21-2000279-s005.xlsx-Corrs-Fig2C-Human_Kinases_526_UniProt_DB
Genes (511): AAK1, ABL1, ABL2, ACVR1, ACVR1B, ACVR1C, ACVR2A, ACVR2B, ACVRL1, ADCK1, ADCK2, ADCK5, AKT1, AKT2, AKT3, ALK, ALPK1, ALPK2, ALPK3, AMHR2, ANKK1, ARAF, ATM, ATR, AURKA, AURKB, AURKC, AXL, BCKDK, BLK, BMP2K, BMPR1A, BMPR1B, BMPR2, BMX, BRAF, BRSK1, BRSK2, BTK, BUB1, BUB1B, CAMK1, CAMK1D, CAMK1G, CAMK2A, CAMK2B, CAMK2D, CAMK2G, CAMK4, CAMKK1, CAMKK2, CAMKV, CASK, CDC42BPA, CDC42BPB, CDC42BPG, CDC7, CDK1, CDK10, CDK11A, CDK11B, CDK12, CDK13, CDK14, CDK15, CDK16, CDK17, CDK18, CDK19, CDK2, CDK20, CDK3, CDK4, CDK5, CDK6, CDK7, CDK8, CDK9, CDKL1, CDKL2, CDKL3, CDKL4, CDKL5, CHEK1, CHEK2, CHUK, CILK1, CIT, CLK1, CLK2, CLK3, CLK4, COQ8A, COQ8B, CSF1R, CSK, CSNK1A1, CSNK1A1L, CSNK1D, CSNK1E, CSNK1G1, CSNK1G2, CSNK1G3, CSNK2A1, CSNK2A2, CSNK2A3, DAPK1, DAPK2, DAPK3, DCLK1, DCLK2, DCLK3, DDR1, DDR2, DMPK, DSTYK, DYRK1A, DYRK1B, DYRK2, DYRK3, DYRK4, EEF2K, EGFR, EIF2AK1, EIF2AK2, EIF2AK3, EIF2AK4, EPHA1, EPHA10, EPHA2, EPHA3, EPHA4, EPHA5, EPHA6, EPHA7, EPHA8, EPHB1, EPHB2, EPHB3, EPHB4, EPHB6, ERBB2, ERBB3, ERBB4, ERN1, ERN2, FASTK, FER, FES, FGFR1, FGFR2, FGFR3, FGFR4, FGR, FLT1, FLT3, FLT4, FRK, FYN, GAK, GRK1, GRK2, GRK3, GRK4, GRK5, GRK6, GRK7, GSK3A, GSK3B, GUCY2C, GUCY2D, GUCY2F, HASPIN, HCK, HIPK1, HIPK2, HIPK3, HIPK4, HUNK, IGF1R, IKBKB, IKBKE, ILK, INSR, INSRR, IRAK1, IRAK2, IRAK3, IRAK4, ITK, JAK1, JAK2, JAK3, KALRN, KDR, KIT, KSR1, KSR2, LATS1, LATS2, LCK, LIMK1, LIMK2, LMTK1, LMTK2, LMTK3, LRRK1, LRRK2, LTK, LYN, MAK, MAP2K1, MAP2K2, MAP2K3, MAP2K4, MAP2K5, MAP2K6, MAP2K7, MAP3K1, MAP3K10, MAP3K11, MAP3K12, MAP3K13, MAP3K14, MAP3K15, MAP3K19, MAP3K2, MAP3K20, MAP3K21, MAP3K3, MAP3K4, MAP3K5, MAP3K6, MAP3K7, MAP3K8, MAP3K9, MAP4K1, MAP4K2, MAP4K3, MAP4K4, MAP4K5, MAPK1, MAPK10, MAPK11, MAPK12, MAPK13, MAPK14, MAPK15, MAPK3, MAPK4, MAPK6, MAPK7, MAPK8, MAPK9, MAPKAPK2, MAPKAPK3, MAPKAPK5, MARK1, MARK2, MARK3, MARK4, MAST1, MAST2, MAST3, MAST4, MASTL, MATK, MELK, MERTK, MET, MINK1, MKNK1, MKNK2, MLKL, MOK, MOS, MST1R, MTOR, MUSK, MYLK, MYLK2, MYLK3, MYLK4, MYO3A, MYO3B, NEK1, NEK10, NEK11, NEK2, NEK3, NEK4, NEK5, NEK6, NEK7, NEK8, NEK9, NIM1K, NLK, NPR1, NPR2, NRBP1, NRBP2, NRK, NTRK1, NTRK2, NTRK3, NUAK1, NUAK2, OBSCN, OXSR1, PAK1, PAK2, PAK3, PAK4, PAK5, PAK6, PAN3, PASK, PBK, PDGFRA, PDGFRB, PDIK1L, PDK1, PDK2, PDK3, PDK4, PDPK1, PEAK1, PEAK3, PHKG1, PHKG2, PIK3C2A, PIK3CA, PIK3CB, PIK3CD, PIK3CG, PIK3R4, PIM1, PIM2, PIM3, PINK1, PKDCC, PKMYT1, PKN1, PKN2, PKN3, PLK1, PLK2, PLK3, PLK4, PLK5, PNCK, POMK, PRAG1, PRKAA1, PRKAA2, PRKACA, PRKACB, PRKACG, PRKCA, PRKCB, PRKCD, PRKCE, PRKCG, PRKCH, PRKCI, PRKCQ, PRKCZ, PRKD1, PRKD2, PRKD3, PRKDC, PRKG1, PRKG2, PRKX, PRP4K, PSKH1, PSKH2, PTK2, PTK2B, PTK6, PTK7, PXK, RAF1, RET, RIOK1, RIOK2, RIOK3, RIPK1, RIPK2, RIPK3, RIPK4, RNASEL, ROCK1, ROCK2, ROR1, ROR2, ROS1, RPS6KA1, RPS6KA2, RPS6KA3, RPS6KA4, RPS6KA5, RPS6KA6, RPS6KB1, RPS6KB2, RPS6KC1, RPS6KL1, RSKR, RYK, SBK1, SBK2, SBK3, SCYL1, SCYL2, SCYL3, SGK1, SGK2, SGK3, SIK1, SIK2, SIK3, SLK, SMG1, SNRK, SPEG, SRC, SRMS, SRPK1, SRPK2, SRPK3, STK10, STK11, STK16, STK17A, STK17B, STK24, STK25, STK26, STK3, STK31, STK32A, STK32B, STK32C, STK33, STK35, STK36, STK38, STK38L, STK39, STK4, STK40, STKLD1, STRADA, STRADB, STYK1, SYK, TAOK1, TAOK2, TAOK3, TBCK, TBK1, TEC, TEK, TESK1, TESK2, TEX14, TGFBR1, TGFBR2, TIE1, TLK1, TLK2, TNIK, TNK1, TNK2, TNNI3K, TP53RK, TRIB1, TRIB2, TRIB3, TRIO, TRPM6, TRPM7, TSSK1B, TSSK2, TSSK3, TSSK4, TSSK6, TTBK1, TTBK2, TTK, TTN, TXK, TYK2, TYRO3, UHMK1, ULK1, ULK2, ULK3, ULK4, VRK1, VRK2, VRK3, WEE1, WEE2, WNK1, WNK2, WNK3, WNK4, YES1, ZAP70

Column: PMIC-21-2000279-s005.xlsx-Corrs-Fig2C-Unnamed_14; PMIC-21-2000279-s005.xlsx-Corrs-Fig2D-Unnamed_14
Genes (43): ACVR1B, AKT1, AKT2, BMPR2, BUB1, BUB1B, CAMKK2, CDK12, CDK13, CDK16, CSNK1E, DAPK3, DDR1, EEF2K, EGFR, EPHA2, EPHB2, ERBB2, ERBB3, JAK1, MAP3K7, MAPK1, MARK2, NEK9, PEAK1, PKMYT1, PKN2, PRKAA1, PRKCD, PRKCI, PRKCQ, PRKD1, PRKD2, PRKDC, PRP4K, PTK7, ROCK1, SLK, SMG1, SRPK2, TNIK, VRK2, WNK1
